Paper: PMC9106584
Source: Rummagene, which extracts columns of genes from supplementary tables. Genes are given as human symbols even where the study used another organism, and not in the table's order.

Column: 41556_2022_902_MOESM8_ESM.xlsx-Fig_3_top_markers-Endo_EC_1
Caption: performed scRNA-seq on 2,386 live cells collected from sham-operated and regenerating hearts at 7, **1**  Table summarizing the details of the scRNA-seq experiments, metadata of scRNA-seq data, top 120 enriched genes of each cluster identified with the FindAllMarkers() method in Seurat, with a threshold of adjusted P < 0.05 and ranked according to –log(fold change). nCount_RNA, total number of reads; nFeature_RNA, total number of unique genes detected
Genes (96): EPHX1, EDN1, EDN2, FGL2, SOCS1, KIAA1217, CCN2, ACKR3, BTBD3, THBD, IL1R1, EPDR1, ASS1, FOXC2, CAVIN2, C1QTNF1, FOSL1, NTRK3, SPRY2, ANGPTL4, CEMIP, FOXC1, CCN1, PLVAP, PMP2, FKBP9, GPC1, CYP4A11, S1PR1, KCTD12, FZD1, FRZB, EDIL3, EMILIN2, PROX1, VCAM1, RARRES1, F10, TEK, GPX3, TFPI2, LRRC70, CCDC80, LIPH, CD200, APOLD1, RELN, SOD3, COL4A6, PAPLN, JCAD, ADAMTS14, GHR, COL18A1, C2, SLCO2B1, AOC1, HIF3A, LGI1, LAMB2, HYAL2, PODXL, LAMA3, PHGDH, ADAMTS20, HS3ST1, PTGS1, LYVE1, PDGFRL, NEURL1B, SPON1, ARRDC2, PLCE1, KEL, RADIL, FOS, ETNPPL, GASK1B, PLPP3, SOST, PTGS2, MID1IP1, SYT15, FGFR2, C7, POSTN, PLOD2, MMP19, RAMP2, C11orf96, MMRN2, GPRC5B, PLAT, CRIP2, TNXB, CDH18

Column: 41556_2022_902_MOESM8_ESM.xlsx-Fig_3_top_markers-B_Cells
Genes (81): INPP5D, BLNK, LRCH3, BANK1, NIBAN3, DOK3, LTB, CPM, PLEKHF1, RFTN1, POU2F2, GPX1, CCDC120, FOXO1, HIVEP1, MAP4K1, RGS1, P2RY8, PTPN11, SEMA4A, CD40, BTK, MALT1, GRAP, SYK, CXCR5, TASL, RHOH, GCNT1, POU2AF1, TLR4, RASSF2, MEF2C, SUSD3, TLR10, CD79B, ZNF831, CIITA, BIN2, DAPP1, P2RX7, OS9, DNASE2B, FLT3, ADRB2, S1PR4, OAT, C21orf91, CXCR4, GPR171, PPP1R17, IRAG2, IRF4, ARF6, FABP7, CCR7, MOXD1, SESN1, GNMT, DENND2D, SAMD11, APTX, NT5C2, SEPTIN5, LY96, LAPTM5, SASH3, FAM3B, CD3E, UGDH, ARHGAP22, TNFSF13B, KCNN4, CD79A, RGS18, ETS1, NEBL, TRAF3IP3, TOX, THEMIS, MPEG1

Column: 41556_2022_902_MOESM8_ESM.xlsx-Fig_3_top_markers-Platelets
Genes (96): FLNB, SLC4A11, WDR1, PALD1, OCLN, GJA4, LIMD2, SERPINB10, CD93, MYPN, MAPT, VAV3, GP1BB, NFE2, GRK6, LIMS2, PPP1R16B, TGM1, DIPK2B, MFSD2A, CLU, TRPC7, PBXIP1, CD200R1, GP9, RASA3, SELP, CALD1, PTGIR, MYH11, GUCY1A1, CD226, TBXAS1, FGD6, LPAR1, IRF1, CA2, CTNNBL1, PACC1, GARNL3, BOK, INF2, FBXO2, BAG2, GP5, CASS4, BAMBI, LIMA1, CD9, CSTB, NINJ1, TACC2, PCGF5, PAK4, SVIL, MYLK, ITGA7, ITPRID2, ITGAV, RHAG, ZYX, ITGA2, LRSAM1, JAM3, TOR4A, PDLIM1, TPM1, RRAD, MGAT5B, RHOC, COMP, YIF1B, HACD4, LTA4H, MYL6, FERMT2, C3orf52, ACER3, FHOD3, TBC1D1, PDE11A, TP53I3, TESPA1, RAP1A, PRKAR2A, NINL, SMTN, ABRACL, FRMD4A, TRIM56, F2R, SETD7, ADPRH, ANGPT2, ACSBG2, COMMD7

Column: 41556_2022_902_MOESM8_ESM.xlsx-Fig_3_top_markers-Neutrophils
Genes (88): IGSF6, ATP6V1G1, ACOD1, PGLS, MARCHF3, IL6, BIRC2, LTB4R, STK17B, BTN3A3, INPP5J, G6PD, GPR141, PLSCR1, RFLNA, IL31RA, SPI1, RTN1, OLFM4, ARHGAP30, TYMP, STEAP4, CHIA, MSLN, ITM2C, SLC2A14, SLC2A6, SIGLEC12, CARD9, CAT, SLC16A1, SLCO4C1, ALOX5AP, STX3, SFTPD, NCCRP1, NADK, NAIP, SEMA7A, VSIR, NCF2, COX6B1, TMIGD3, TIFAB, RAB44, ARHGEF9, ALS2CL, CES5A, SAMSN1, TALDO1, CNR2, MILR1, TKT, SELENBP1, HVCN1, BCL2L14, LYG2, ALDOA, PLAU, CCL3, FUT7, BCL2L10, MMP13, HIGD1A, GPR84, CXCR1, IFNGR2, GK, PGD, IL1R2, MXI1, PLIN2, CD109, IGSF3, GPI, PTGES, LYZ, PLXNC1, ALOX5, CSAD, GSTM1, RAC2, TNF, LBR, ARG2, CSF3R, MSRA, PFKFB3

Column: 41556_2022_902_MOESM8_ESM.xlsx-Fig_3_top_markers-Macrophages
Genes (87): CNDP2, MGAM, SLC40A1, TNFAIP3, RNPEP, OAS1, GNS, SH2B2, IRF5, RNASEH2B, LAMP3, PRCP, CD300LF, IL6R, TLR8, CTSD, SCPEP1, SIGLEC1, KLRF2, C3AR1, UAP1, CSF1R, IRF8, TNFRSF21, SLC7A7, ACOD1, LGALS3BP, SLC37A2, MPEG1, RIDA, HEXA, PLD3, CLCN7, HMOX1, RNASET2, GPX1, CTSB, CITED2, C1QA, PEPD, EMP3, CCL3, CTSS, SNX10, MARCO, B3GALNT1, GRN, CPVL, IL2RG, TNF, SPI1, ATP6V0A1, TNFSF8, C1QB, IL1R2, VRK2, TREM2, ASAH1, NR1H3, HGFAC, GPR143, MMP2, ATP6V0D1, PLBD1, TNFAIP2, SLC30A1, ACY3, P2RY13, CMKLR1, C1QC, IGSF3, CTSA, TAGAP, LPXN, RGS10, ENPP5, SAT1, LY86, AIF1, SLC2A6, LGMN, RBM47, DNASE1L3, CYBB, LYG2, UNC93B1, CD74

Column: 41556_2022_902_MOESM8_ESM.xlsx-Fig_3_top_markers-Endo_EC_2
Genes (98): LAMB2, MMRN2, SLCO2B1, MATN2, SH3TC2, SHANK2, COL18A1, EPB41L5, PDGFRL, PLPP3, FOXC2, MTUS1, LRRC17, COL4A6, SYT15, NEURL1B, CAMSAP2, FOXC1, PPFIBP1, TCF7L2, MSC, SERPINE2, ETV1, GAS6, APLNR, TSPO, FBLN5, SOST, RAMP2, VCAM1, APOLD1, LRRC70, ADAMTS14, KEL, FAP, CRIP2, PMP2, PLTP, EPS8L2, LAMC1, FRZB, FGFR2, RARRES1, EDN1, C7, LGI1, NTRK3, RBP1, HPGD, CDH18, FKBP9, CTNND1, LYVE1, FOS, TEK, EPDR1, SOD3, AOC1, POSTN, PAPLN, NID2, BMP7, JCAD, SPINT2, NKAIN3, FAM107B, KCTD12, CAVIN2, F10, DAB2, ABLIM2, GPRC5B, RELN, CEMIP, LIPH, FLT1, BAIAP2, NTN3, KLHL5, PARVB, EPHX1, C2, OLFML2A, ID3, MGP, SYNE1, LAMA3, KITLG, CCDC149, CCDC80, AKAP12, ASS1, RIPOR1, EHBP1L1, SPON1, ARHGEF15, PLVAP, ACKR3

Column: 41556_2022_902_MOESM8_ESM.xlsx-Fig_3_top_markers-Myocyte-like
Genes (100): PROX1, ETNPPL, PARVB, POSTN, ACKR3, ETV1, IL1R1, TNNC1, FHL2, MYL3, LGI1, LAMB2, CALCR, MTUS1, TFPI2, PTGS1, ADAMTS14, KEL, HIF3A, FOSB, SOX18, CCDC149, C2, ADAMTS20, PLOD2, C11orf96, TEK, KIAA1217, EPDR1, THBD, HBEGF, EPHX1, NTRK3, MMRN2, TCIM, MYL4, PLTP, FOXC1, PLVAP, PTGS2, RARRES1, SPINT2, KCTD12, HYAL2, HPGD, SOST, SOD3, C7, SALL3, HID1, FOXC2, EDN1, CRIP2, NPR3, SH3TC2, MMP19, PODXL, TSPO, AOC1, S1PR1, LYVE1, CEMIP, CERS1, FGFR2, PMP2, FRZB, LIPH, PLAT, ASS1, ALPL, GPRC5B, RAMP2, ARHGEF15, CSRP3, CCDC80, NOTCH4, RIPOR1, PDGFRL, ABLIM2, PLPP3, NKAIN3, CD200, KANK2, FKBP9, SYT15, CFAP96, SLCO2B1, HSPB1, MGST1, FAP, LRRC70, CAVIN2, APOLD1, RBP1, MGP, JCAD, NEURL1B, FZD1, F10, BAIAP2

Column: 41556_2022_902_MOESM8_ESM.xlsx-Fig_3_top_markers-Erthrocytes
Genes (89): MCM3, FSAF1, CLUH, DLGAP5, TFRC, SLC10A4, RFC3, FPGS, ADK, CA2, MLH1, RAB3IL1, NUP85, LAP3, ADRB3, COX16, RPA2, MCM5, RAPH1, TK1, NUSAP1, MRPS2, MCM6, TMEM14C, MCM7, CCNA2, NOP56, CHTF18, H2AC6, KIF20A, KIF11, RHAG, UPRT, NCAPG, REEP1, MAPT, PCLAF, GINS1, NCAPD2, FECH, NUP133, AURKA, RFC2, RUVBL1, IYD, GSTO1, NCAPH, UROD, RHD, IMPDH1, HSPD1, DUT, MTFR2, ALAD, ITGA9, USP10, ASPM, ENTPD2, SARDH, CDK1, SMC2, MYB, BLVRB, OIP5, KIF20B, AURKC, PARP1, TMOD4, ACE, HMBS, TYMS, WDR12, KANSL2, ALAS1, PRDX3, RAD51, PAICS, DKC1, ERI2, STEAP3, CDC20, CCNB1, ALAS2, HMGB2, POLE2, NMRK2, ATIC, FTH1, TSPO2

Column: 41556_2022_902_MOESM8_ESM.xlsx-Fig_3_top_markers-microRNA_Enriched
Genes (79): ELP1, TNNT1, DCDC1, MT-ATP6, SFI1, JAKMIP1, STAP2, SFR1, ITIH4, ECI1, ZZEF1, DNASE1L1, PKHD1L1, SUCNR1, VPS35L, NPL, MYT1, CACNA1C, MUC4, DEPDC5, WDR19, CHRNA7, STRADB, TBC1D16, WDR4, PANX2, CNKSR1, TMEM9, FMO1, NXPE1, RIMS1, MYBPC1, KIRREL1, KCTD18, DMD, MT-ND6, MT-ND5, SLC15A2, SLC24A5, CFAP20DC, GIPC2, SLC4A1AP, RETREG3, EOGT, SLC22A8, STK32C, LIPC, C10orf90, TPD52L1, LCT, A2ML1, PLA2R1, UNC79, ASTN2, TOMM40L, SCRN1, CWH43, SCNN1B, PLA2G4F, PHKA1, RNF180, GGH, METTL21A, RGS9, TTBK2, RASA1, CSMD1, CHRNA5, BBS4, MBTD1, ANOS1, NUP160, TPCN2, LDLRAD2, SUSD2, PIKFYVE, CHST15, CNTNAP3, SBNO2

Column: 41556_2022_902_MOESM8_ESM.xlsx-Fig_3_top_markers-Sub-epicardial_ECs
Genes (99): RHOB, NRP1, NUAK1, CTNND2, VWA1, ZNF423, FGD5, ADCY3, GJA1, PDGFB, ADGRF5, PLA2R1, GADD45G, ACKR4, GYPC, PODN, PDLIM4, GTF2A1L, SEMA6A, CETP, JAG2, CPN2, SLC29A1, ITIH5, PLVAP, DEPP1, EGFL7, NDRG1, APOH, VAT1, STS, ADGRL4, FREM1, LRRC32, RGS16, PDE4D, CH25H, RIN2, MEGF6, CTSK, HS3ST1, FLT1, APLNR, CRACD, YIF1B, ALKAL1, SPRY1, TLL1, ITPKB, TSPAN13, CCN1, HIC1, CST3, F10, PAMR1, TSPAN18, PLEKHO1, HOXA3, WT1, EFNA1, CAV1, NR2F1, MMRN2, CSF3, SOX18, CADPS2, THBD, TINAGL1, AQP1, CDC42BPA, RELN, CA4, DKK2, BDKRB2, PREX1, GASK1B, ERG, HGFAC, AKAP12, PRSS23, IL6, ADM, CFD, DLL1, S1PR1, DHRS3, PTPRB, ADGRL2, CNN3, CCN2, TEK, PDE2A, CAVIN2, TIMP3, GRB10, CACNA2D2, CD93, FNDC1, SPNS2

Column: 41556_2022_902_MOESM8_ESM.xlsx-Fig_3_top_markers-Mast_Cells
Genes (88): ABR, TIAM2, CPB1, PWWP2B, DUSP10, CPA3, NHSL3, TANC1, PLA2G15, GATA2, USF2, EPG5, CASP7, GRK3, INPP5D, SEMA4G, HS6ST2, STX11, RGS1, KIAA1671, NEURL3, SMCO4, CSF1R, MFSD12, SLC45A3, NAV2, MYO5A, SLC1A5, ACVR1, VILL, CD59, NAV1, PRNP, ADGRE1, LPXN, QNG1, SRGN, EXT1, LAPTM5, SLC17A9, LFNG, SYTL2, SNX30, ARHGEF1, UNC79, AK5, GYG1, MYB, VAMP8, CTSH, IKZF2, NBEAL1, KCNJ5, EMILIN2, WEE1, UBASH3A, WASHC4, DOT1L, VWA5A, ADGRG5, RGS13, CRACR2A, ATP13A2, KDM6B, ARHGAP25, XBP1, DAAM2, DEF6, TPST2, UNC13D, FAM241A, OAF, TMEM63B, SUSD1, MTSS1, GNPTAB, P4HB, RAC2, STXBP5, CARMIL1, CIMIP6, C10orf90, RYR3, NDST1, ATF7IP, GSTO1, NCOA7, LYSET

Column: 41556_2022_902_MOESM8_ESM.xlsx-Fig_3_top_markers-Epicardial_Cells
Genes (93): VASN, GREB1, PDZK1IP1, SERPINB6, SLC43A3, ZAN, VGLL3, CRISPLD2, DPT, C1S, PHLDA2, EPCAM, ICAM5, TBX15, LGALS3, HAS3, CFI, PTHLH, BNC2, ITGBL1, MASP1, SLIT2, SERPINH1, ZC3H12C, CRB1, SLC6A2, APOA1, CAVIN1, TNMD, C4A, LUM, EFEMP2, F8, UBP1, SERPINF1, ENTPD2, AGXT2, RASD1, KCNE2, LRG1, ALCAM, GFPT1, HPX, KRT19, FBLN1, EPPK1, FNDC1, CAV1, ANPEP, P2RX1, CLDN7, CDH1, LAMB3, AQP4, FLRT2, LRRN4, SEL1L3, TNFRSF6B, ARC, F3, EFEMP1, CLDN15, RAB11FIP1, SLC29A1, EPB41L5, PRLR, CCDC40, KRT8, CA12, CLDN6, RETN, TNS4, F2RL1, F11R, SFRP1, FN1, PARD6B, COL6A2, SLC26A5, FAAH, BICDL1, HTRA1, COL3A1, PXDN, PPL, MFAP4, TENM2, KYAT3, SPINT2, OLFML3, CDON, LOXL3, MDK

Column: 41556_2022_902_MOESM8_ESM.xlsx-Fig_3_top_markers-Fibroblast-like
Genes (100): HAS3, PHGDH, PCDH9, CRTAP, CCN4, OMD, DCN, LUM, CDON, RGCC, COL12A1, VCAN, LOXL1, PCDH18, TBX15, FKBP7, PDGFRB, SERPINH1, FBN2, PODN, ADAMTS14, CNTFR, GREB1, MFAP4, SYT4, COL6A2, CCDC3, MFAP2, MATN2, MFAP5, INHBA, OLFML3, LAMC1, MDK, MAP1B, COL6A1, TNXB, SVEP1, GJC1, HTRA1, ROR1, KCNE4, FN1, TBX20, FIBIN, LRRC15, IGFBPL1, COX4I2, SERPINF1, LTBP1, LOXL3, OGN, TNFAIP6, SH3PXD2A, ABAT, SGCE, FBLN5, LRRC17, AFAP1, AKR1C3, TBX3, GFPT1, SPARC, COL11A2, MGP, SNAI1, SRPX, C1S, ECM2, CKAP4, TLL1, GAREM1, DPT, MASP1, AGRN, KDELR3, PLTP, COL4A6, LOX, FBLN1, FSTL1, COL3A1, COL6A3, POSTN, TCF21, ITIH5, RBP4, SLC22A1, SPON1, ABI3BP, CMKLR1, GPX7, TAGLN, FAM20C, CLEC3B, ANTXR1, NID2, EMILIN1, C1QTNF6, UNC5D

Column: 41556_2022_902_MOESM8_ESM.xlsx-Fig_3_top_markers-Cardiomyocytes
Genes (89): TRDN, MYBPC1, SUCNR1, TPM4, COXFA4, CNN1, LRRC10, CDV3, NEB, OS9, NKX2-5, ATP6V0E1, GPX3, SLC8A1, PGM2L1, MYL4, MYOM2, MT-ND6, SOS1, EIF3C, ANOS1, FKBP5, TMOD1, TPM1, MT-ATP6, CNPY3, SARNP, MYL3, SMYD1, SDK2, IDH1, FHL2, TPI1, NDUFB11, TRIM72, VPS13D, SNX5, FABP3, TPD52L1, GPI, CSRP3, SEPTIN8, MDH1, DMD, RTF2, ALPK3, RTN4, ATP5MF, LMOD2, GAPDH, PIKFYVE, ATP5F1E, SYT7, P4HB, PHF8, APOBEC2, TPPP3, PLEKHA7, TNS1, HSPA4, ESYT2, CSNK1A1, GATAD2A, SLC25A3, OBSL1, NEXN, HSPB1, CD99, RCAN2, ABCE1, ATP5F1B, TRIM54, ATP5MC2, ATP5IF1, TNNC1, PKM, ATP5PF, CANX, EIF3E, ELP1, UBAP2L, PANX3, PDLIM3, TEAD4, LDHB, ATP5MK, CALD1, PRDX4, ATP5MC3

Column: 41556_2022_902_MOESM8_ESM.xlsx-Fig_3_top_markers-Sub-epicardial-EC-like
Genes (99): PTPRZ1, TSPO2, SLIT2, F2RL1, EGFL6, BMP2, WNT9A, CRIP2, THSD7A, FILIP1L, HELZ2, NAV2, TRIM3, AQP3, MAP1B, TNFRSF6B, EDIL3, APCDD1, CDON, CRABP2, ADCY3, EGFL7, KANK2, SEMA6A, PIEZO2, SORD, NAV1, CTNND2, NOS1, TBX3, GATA4, KIAA0513, VWA1, DNAJC10, ADGRL4, ADAMTSL2, ACKR5, ADGRL2, JAM3, SLC24A2, LEF1, DLL1, DNAJB5, EMILIN3, LMO7, NAAA, SUSD2, UNC5D, OLFML2A, HS3ST1, DHCR7, FZD6, JAG2, SMTNL2, EGFL8, HAS3, SLC35D3, FBN2, SEMA4G, ARL4D, WNT4, PITPNC1, PAMR1, VCAN, LTBP1, ST8SIA2, CRACD, AQP1, TMEM26, CTHRC1, CD151, THBD, MXRA5, DUSP5, SGK2, PLAT, MRAS, PTPRB, PLPP1, NPPC, CCDC141, SH3D19, CD200, FLT1, SULF1, CCM2, ZFPM1, ENTPD2, RCAN1, HSPB1, KCNJ2, HEY2, PTHLH, RHOJ, SLC5A10, NKD1, TRAPPC3L, UROD, TSPAN2

Column: 41556_2022_902_MOESM8_ESM.xlsx-Fig_3_top_markers-T_Cells
Genes (84): LGALS2, P2RX5, ABHD15, RPUSD2, NEBL, CRTAM, CCL20, NKG7, THEMIS, FSCN2, CD40LG, P2RY11, TRERF1, MCM7, ZFP36L2, CYTIP, FAM222A, LPAR6, IKZF1, KLHL13, SH3BP1, GPR183, ARHGAP32, IL18RAP, CFAP36, FOXO1, RUNX2, CD5, PLS1, B3GNT5, P2RX7, IL2RB, SLC7A2, LAP3, UBASH3A, IL7R, NSUN3, CD6, KCNG4, TRAF5, DDX52, DCTD, CD226, IL16, DEF6, SNX7, EOMES, AQP3, CAMK4, PRF1, GZMB, TP53INP1, RAB44, GPR171, IL12RB2, CD3E, NCOR2, COBLL1, ETS1, MYO3B, IL2RG, GZMM, CCL5, LANCL2, RORA, LTB, TIGIT, TAGAP, SH2D1A, MGAT4B, KLRF2, CXCR6, SEMA4D, TOX, SEPTIN5, LPXN, PTPN7, SLC16A1, TNFSF14, MYBBP1A, SATB1, GZMA, SAMSN1, CD8A

Column: 41556_2022_902_MOESM8_ESM.xlsx-Fig_3_top_markers-Transitioning_Cells
Genes (98): SULF1, SERPINH1, FSTL1, SPMAP2, COL3A1, OLFML1, FBLN5, SGCE, GFPT1, CCN1, RGS2, STS, ACAN, PXYLP1, SVEP1, JUP, ANXA6, MXRA5, PTX3, AGRN, EFEMP2, NCAM1, CNTF, KRT19, SOX8, RSPO3, PRXL2A, TBX20, IGFBPL1, PMEPA1, LEF1, PI15, HTRA1, CORO2B, CCDC3, ENC1, ERBB2, MOXD1, PDLIM3, CD164L2, SPON2, ANGPTL7, LHFPL2, LOXL1, KCNE4, COL11A2, MDFIC, SDC2, UST, VNN2, SMAD6, KIF26B, MGP, ABTB3, VCAN, RBP4, EMP3, SRPX, CDC42EP4, SMARCAL1, HAS3, MFAP2, ABI3BP, FBN2, GEM, THSD4, CYP1B1, LMO7, COL16A1, TNFAIP6, COX4I2, COL8A1, APCDD1, SLC20A2, EMILIN3, PLAT, PCDH18, MECOM, COL9A2, TGFB3, PDGFRB, ACAT1, C11orf96, COL6A3, COL6A1, CDON, MDK, SLC29A4, PLTP, WSCD1, WIF1, RSPO2, MSX1, SNAI1, PLA2G2A, MATN2, ABAT, MYLK

Column: 41556_2022_902_MOESM8_ESM.xlsx-Fig_7_top_markers-Intermediate_cells
Genes (95): EPHX1, AQP1, TNS1, CRIP2, EPPK1, COL3A1, NEURL1B, FOXC2, MGP, KRT19, PTGS1, PLAT, CEMIP, HS3ST1, JCAD, CDH18, TFPI2, TNXB, CD200, C7, TEK, COL11A2, GPRC5B, FBN2, KCTD12, C2, SYT15, NID2, LIPH, LAMA3, MYL3, IL1R1, COL6A1, LYVE1, ACKR3, FNDC1, CAVIN2, PMP2, FZD1, PRSS23, PLPP3, RARRES1, HYAL2, FRZB, POSTN, F10, GPX3, LAMB2, SLCO2B1, ADAMTS20, OBSL1, GATA4, CCDC80, FAP, SOCS1, CTSK, COL6A3, COL4A6, CCN1, WLS, PLVAP, KEL, FGFR2, MMRN2, NOTCH4, FLT1, RBP1, ADAMTS14, PLOD2, RAMP2, SMAD6, MYL4, PTGS2, FKBP9, TIMP1, THBD, MATN2, FOS, SOST, EPS8L2, APOLD1, COL18A1, OLFML2A, CFD, SYNE1, VCAN, FSTL1, PLTP, COL6A2, LTBP1, RETN, C11orf96, PDGFRL, AOC1, MASP1

Column: 41556_2022_902_MOESM8_ESM.xlsx-Fig_7_top_markers-B_cells
Genes (86): SESN1, CXCR4, C21orf91, NEBL, LAPTM5, TRIM14, FAM3B, UGDH, MALT1, LRCH3, BLNK, CD180, THEMIS, MEF2C, TASL, SYK, ADRB2, PTPN11, PLS1, KCNV2, RHOH, PLEKHF1, RGS18, CCDC120, DNASE2B, BCL6, CYRIB, NHSL2, PLEKHA2, GPM6B, GRAP, DENND2D, RAC2, P2RY8, FCRL3, OS9, HM13, FLT3, CXCR5, SH3BP5, S1PR4, INPP5D, SASH3, POU2F2, TH, CD79A, DENND5A, MPEG1, ARHGAP22, MFSD12, IL16, CPM, HIVEP1, DAPP1, GPR171, MAP4K1, SEMA4A, FABP7, PPP1R17, POU2AF1, TLR4, NCF4, ARF6, NT5C2, ZNF831, GPX1, NIBAN3, SWAP70, TLR10, IRF4, IRAG2, LY96, IL12RB2, RGS1, STAMBPL1, CD79B, CDH1, BANK1, SEPTIN5, FOXO1, BIN2, DOK3, CD40, TNFSF13B, SAMD11, LTB

Column: 41556_2022_902_MOESM8_ESM.xlsx-Fig_7_top_markers-Erythrocyte-1
Genes (83): TTK, BCL2L1, RFC3, RELL1, SOX5, PCLAF, FRRS1, NFE2, NCAPD2, TSPO2, HMBS, SPC25, MYBL2, NCAPG, AK3, TAL1, WDR76, RIPOR3, FECH, MYB, RNF168, TFRC, NUSAP1, MAPT, IYD, FRA10AC1, ELL2, STEAP3, NCAPD3, ALAS1, PMF1, NDUFAF2, PDK2, NARF, GSTO1, ARL4A, COX16, ADRB3, BPGM, ESCO2, BLVRA, TRIM56, BLVRB, TFR2, NCOA4, VIPR1, ALAS2, PARD6A, PTGES3, MID1IP1, FTH1, PDLIM2, SMC2, ATAD2B, MARCHF3, CCNA2, NMRK2, TMOD4, CLSPN, AQP9, SRGN, SLC16A10, RANBP17, SLC29A1, USP1, SH3BGRL2, TYMS, RHD, TK1, SLC10A4, FBXO3, AIFM3, PRELID3B, REEP1, ADK, PHYHD1, CHAF1B, CA2, GLRX, PPP1R15B, CDC25A, RBM38, MCM7

Column: 41556_2022_902_MOESM8_ESM.xlsx-Fig_7_top_markers-Erythrocyte-2
Genes (89): MMS19, KANK2, STEAP3, ADK, ACE, BHMT, TMEM14C, FECH, TSPO2, GPHN, HMGB2, RAPH1, TFR2, UROD, TFRC, MAPT, GSTO1, ALDH1L1, TRAP1, PRDX3, CA2, MTFP1, USP10, INSIG1, ASPM, IYD, IBA57, TTK, RHD, AP2A2, SLC11A2, CCNB1, MCM6, SULT1A1, NOP56, MCM7, SLC10A4, VIPR1, ACAA2, TMEM61, MCM3, CLUH, ADRA2A, KCNJ5, LAP3, AK3, NUP133, BLVRB, LRATD1, VWA7, FTH1, ENTPD2, ALAD, FPGS, WDR12, RAB3IL1, MCM5, IMPDH1, PPOX, GLRX5, MGST1, SARDH, HMBS, RFC3, ALAS2, SLC4A7, PPA1, SLC29A1, TYMS, SLC25A37, SELENBP1, UPRT, RPRD1B, PIGQ, AQP9, TMOD4, RUVBL1, COX16, MYB, ALAS1, KIF20B, UROS, ADRB3, REEP1, NCOA4, RHAG, EPB42, CDC20, POLE2

Column: 41556_2022_902_MOESM8_ESM.xlsx-Fig_7_top_markers-Platelets
Genes (103): TBXAS1, PALD1, WDR1, COMP, PBXIP1, TGM1, KRT18, CD9, TBXA2R, PPP1R16B, ARHGEF26, VAV3, SELP, FHOD3, TIRAP, MFSD2A, FHL1, GP1BB, ITGA2, TACC2, ADPRH, SVIL, TUBGCP5, PACC1, GARNL3, CD226, FRMD4A, GUCY1B1, COMMD7, CALD1, SLC7A2, OCLN, FLII, ABRACL, CYSTM1, CTNNBL1, FERMT2, CASS4, ITPRID2, PDLIM1, VCL, NFE2, CTHRC1, FLNB, PLIN2, TPM1, RAP1A, LIMD2, ACSBG2, LPP, ADARB1, LTA4H, FGD6, ZYX, PTGIR, CARMIL1, MYLK, INF2, TRPC7, PCGF5, GP5, VSTM2B, CD200R1, LPAR1, FBXO2, TESPA1, HACD4, BAG2, SERPINB10, TGFB1I1, PDLIM4, SLC4A11, DIPK2B, ANGPT2, ARRDC1, PDLIM7, VILL, GRK6, RASA3, BAMBI, TOR4A, CD93, PRKAR2A, DYSF, LIMA1, LIMS2, PDE11A, GUCY1A1, ITGAV, MYL6, NINL, GP9, ITGA7, TUB, CLU, MYCT1, F2R, MYPN, GJA4, APC, C3orf52, MYH11, SETD7

Column: 41556_2022_902_MOESM8_ESM.xlsx-Fig_7_top_markers-Macrophages
Genes (81): CYBB, TNF, SLC7A7, SPI1, FABP1, LYZ, PEPD, MMP13, NCF2, IL6R, ENPP5, NCCRP1, IGSF6, PRCP, CTSD, MMP2, CMKLR1, ATP6V1A, TNFRSF21, FUCA1, ALOX5AP, ASAH1, LGALS3BP, C1QB, GRN, SLC37A2, C1QC, CTSA, PLXNC1, ACY3, CD300LF, P2RY13, ATP6V0D1, CTSB, IL1R2, LAMP3, TMIGD3, STX3, PLAU, CXCR1, DRAM1, CLCN7, TNFAIP2, LYG2, ALOX5, PAG1, CCL3, SAMSN1, PGD, C3AR1, CNDP2, AIF1, ATP6V0A1, TREM2, HEXA, ATG3, ACOD1, STEAP4, GPR141, GPR84, PLBD1, DNASE1L3, ITM2C, CYP4F3, PLD3, RGS10, RNASET2, MGAM, MARCO, VRK2, ATP6V1G1, LPXN, SIGLEC1, LGMN, HMOX1, STK17B, CTSS, C1QA, GNS, G6PD, SLC2A6

Column: 41556_2022_902_MOESM8_ESM.xlsx-Fig_7_top_markers-T-cells
Genes (86): SH2D1A, PSTPIP1, ARHGAP9, SEPTIN5, SNX7, SYNGAP1, NCOR2, TIPARP, OTULINL, LPAR6, IGSF3, CNKSR2, CD28, P2RY11, LTB, RAB44, SMARCA2, SAMSN1, CD3E, CDH17, GPR183, SEMA4D, ARHGAP30, GPR18, PTPN7, IL2RG, IFITM3, ETS1, THEMIS, SATB1, ARHGAP32, CD8A, IL18RAP, HAO2, MLLT3, CD6, P2RY8, ZNF831, MCTP1, CDC50B, IL7R, S1PR4, GRB10, NEBL, RECQL, ZP4, DMD, FTSJ3, CCR7, MGAT4B, RUNX2, CXCR3, TNFSF8, WSB1, TAGAP, CYTIP, CAMK4, TOX, PCLO, P2RX7, COBLL1, FCHO1, CRTAM, TAFA1, NKG7, MTSS1, SUCLG2, B3GNT5, CALHM6, GPR171, SYTL1, ETS2, IKZF1, SLC16A1, TRAF5, MGAT4C, FYB1, UBASH3A, P2RX5, SH3BP1, CD5, FSCN2, DEF6, IL16, KLHL13, DGKZ
